Paper: PMC9036134 (part 30 of 32)
Gene lists read by software from the paper's tables and supplementary files (Rummagene). Names were converted to human gene symbols, whatever the organism studied; row order is not kept.

Column: mmc3.xlsx-TableS2-Unnamed_5
Caption: different sets of DEGs identified over time in females and males (Tables S1 and **S2**)  Table S2. Male ferrets: Differentially expression genes, related to Figure 2
Genes (1720): AACS, AAMDC, ABAT, ABCA5, ABCB8, ABCB9, ABCC4, ABCC5, ABCC6, ABHD6, ABI3, ABLIM1, ABLIM3, ACACB, ACAP3, ACBD6, ACE, ACOT11, ACOT12, ACOT9, ACOX3, ACP5, ACP6, ACP7, ACRV1, ACTL7A, ACTL7B, ADAM19, ADAM9, ADAMTS1, ADAMTS14, ADAT3, ADCY3, ADCY5, ADCYAP1R1, ADGRB2, ADGRF1, ADGRF3, ADGRG5, ADGRL2, ADK, ADORA2B, ADPRM, AEBP1, AEBP2, AFF3, AGFG2, AHI1, AHSP, AIRIM, AKAP19, AKAP3, AKR1B1, AKT3, ALAD, ALAS2, ALDH1A2, ALDH9A1, ALDOC, ALG13, ALOX15, ALPK2, AMACR, AMT, ANAPC1, ANGEL1, ANGPTL1, ANKRD13B, ANKRD24, ANKRD34A, ANKRD39, ANKRD6, ANO9, ANP32E, ANXA9, AP1S3, AP3M2, APLF, APLP1, APOLD1, APPL2, AQP3, AR, ARC, ARHGAP33, ARHGAP42, ARHGEF10, ARHGEF15, ARHGEF17, ARHGEF26, ARHGEF37, ARHGEF40, ARHGEF5, ARL10, ARL4A, ARL4C, ARMC10, ARVCF, ASB1, ASIC4, ASNS, ATIC, ATM, ATMIN, ATP1B1, ATP2B3, ATP5IF1, ATP6V0D2, ATP8B1, ATP8B2, ATPAF1, ATRIP, ATXN10, AUTS2, AVPI1, AXIN2, AZGP1, B3GNT5, B4GALNT4, B4GALT4, B4GAT1, BACE2, BACH2, BAIAP2L2, BAIAP3, BANK1, BARD1, BBS2, BBS7, BCAR3, BCL11B, BCL9L, BDH2, BEGAIN, BEND3, BEND5, BEX3, BEX4, BFSP2, BGLAP, BHLHE40, BICD1, BICDL1, BIN1, BLK, BLM, BLVRB, BMP2, BMP4, BMPR1A, BMPR1B, BNIPL, BPGM, BPHL, BPIFB3, BPIFC, BPNT1, BRMS1L, BSN, BTBD18, BTBD3, BTLA, BYSL, C11orf71, C16orf46, C18orf54, C1GALT1, C1QTNF4, CA9, CABLES1, CACNA2D2, CACNA2D3, CACNB1, CACNB2, CACNB3, CADM4, CADPS2, CAGE1, CALCR, CALHM2, CAMK1D, CAMK2A, CAMK2G, CAMKV, CAMSAP3, CAPS2, CAPSL, CARD14, CARF, CARHSP1, CASTOR1, CAT, CATSPERD, CAVIN3, CBLIF, CCDC107, CCDC136, CCDC138, CCDC146, CCDC149, CCDC181, CCDC32, CCDC39, CCDC50, CCDC6, CCDC73, CCDC8, CCDC88C, CCDC92, CCK, CCL17, CCL22, CCL24, CCNB3, CCR6, CCR7, CCR8, CCSER2, CCT6B, CD19, CD1D, CD1E, CD2, CD247, CD27, CD28, CD300LG, CD3D, CD3E, CD3G, CD4, CD40LG, CD5, CD6, CD69, CD84, CD8A, CD99, CD99L2, CDADC1, CDAN1, CDC20, CDC25A, CDC25B, CDC45, CDC50B, CDC7, CDCA4, CDCA7L, CDCA8, CDH2, CDH24, CDH3, CDHR3, CDIN1, CDIP1, CDK2AP1, CDK8, CDKN2A, CDKN2C, CDKN3, CDR2, CEACAM16, CELA1, CELSR2, CENPE, CENPO, CENPQ, CENPT, CENPU, CEP112, CEP120, CEP162, CEP164, CEP170B, CEP192, CEP290, CEP68, CEP72, CEP97, CERK, CERS4, CFAP20, CFAP69, CFAP70, CGREF1, CHAC1, CHAC2, CHAF1A, CHCHD6, CHCT1, CHD1L, CHD3, CHEK2, CHIT1, CHMP4B, CHPF, CHST1, CHST10, CHST14, CHST2, CHST7, CHTF18, CIBAR1, CIITA, CILK1, CISD3, CKMT2, CLCN4, CLDN25, CLEC3B, CLGN, CLIC2, CLIC6, CLIP3, CLIP4, CLNK, CMA1, CNR2, CNTNAP5, COBL, COBLL1, COL11A2, COL6A3, COLEC11, COLEC12, COMMD10, COPE, COPRS, COQ10A, COQ8A, COX6A2, COX6B1, CPLANE2, CPN1, CPXM1, CRAT, CREB5, CRIP2, CROCC, CROT, CRTAM, CRYBG2, CRYL1, CSE1L, CSGALNACT1, CST6, CSTPP1, CTBS, CTC1, CTDSPL, CTLA4, CTNNAL1, CTPS2, CTSE, CTSF, CTSH, CTSW, CTTN, CUX2, CX3CR1, CXCL8, CXCR3, CXCR5, CYB5A, CYP2B6, CYP2R1, D2HGDH, DAAM1, DAB2, DAB2IP, DALRD3, DAPK2, DAPL1, DARS2, DBP, DBR1, DCAF6, DCHS1, DCTD, DDB2, DDR1, DDX25, DDX51, DEK, DGCR8, DGKA, DGKE, DHCR24, DHCR7, DHRS11, DHRS7, DHX57, DIAPH3, DIPK2A, DIS3L2, DIXDC1, DKKL1, DLC1, DLG4, DMAC1, DMAC2L, DMTN, DNAH10, DNAH2, DNAH6, DNAH7, DNAJA4, DNAJB2, DNAJB5, DNAJC27, DNAJC28, DNHD1, DNM1L, DNMT1, DNMT3A, DOCK3, DOCK6, DOK4, DPH6, DPP4, DPYSL2, DRD5, DROSHA, DSE, DSN1, DTX1, DTX4, DTYMK, DUS4L, DUSP7, DYNC2I1, DYRK2, DYRK4, DYSF, DZIP3, E2F2, ECT2L, EDA, EDAR, EDARADD, EDN1, EEF1G, EEIG1, EFCAB12, EFNB1, EFR3B, EFS, EGFL8, EGR3, EHD2, EHHADH, EHMT2, EIF2B3, EIF3I, ELAPOR1, ELOB, ELOVL4, ELP1, ELP4, EMB, EML1, EMP1, EN1, ENDOV, ENO2, ENOSF1, ENPP1, ENPP2, ENTPD2, EOGT, EOMES, EPB41, EPB41L5, EPCAM, EPHB6, EPOP, EPS8L3, ERCC8, ERG28, ESM1, ESR2, ETS1, ETV2, EXOSC2, EXOSC7, EXOSC8, F12, F2R, FAAH, FABP2, FAHD2A, FAIM, FAM117A, FAM161A, FAM185A, FAM81A, FAN1, FANCC, FANCG, FANCI, FAR2, FASLG, FASTKD3, FBN3, FBP1, FBXL6, FBXO32, FCER2, FCMR, FDFT1, FECH, FEN1, FER, FER1L5, FGD6, FGF8, FGF9, FGFR4, FHL2, FIRRM, FITM2, FKBP14, FKBP1B, FKBP8, FKBP9, FLNB, FMNL3, FOCAD, FOLH1, FOSB, FOXM1, FOXP3, FPGS, FPGT, FRK, FRMD5, FRRS1, FRS3, FSCN1, FSD1L, FST, FUCA1, FUT4, FUT8, FZD1, FZD6, G2E3, GALM, GALNT12, GALNT6, GART, GATA3, GATM, GBGT1, GCAT, GCFC2, GCH1, GCNT3, GDF11, GDF9, GDPD1, GDPD5, GFI1, GGA2, GHITM, GINS3, GINS4, GLCE, GLDC, GLO1, GLUL, GNA12, GNAI1, GNAL, GNB1L, GNPDA2, GNPNAT1, GOLPH3L, GPA33, GPC1, GPC3, GPD1, GPR155, GPR157, GPR162, GPR171, GPR174, GPR183, GPR19, GPR25, GPR34, GPRASP1, GPRASP2, GPRC5C, GPRIN3, GPSM1, GPT, GPX1, GPX7, GRAMD1C, GRAMD2B, GRIK5, GSDMA, GSPT2, GSTCD, GTPBP8, GTSE1, GUCY2C, GUK1, GZMH, GZMK, H2AC25, HAAO, HACD3, HAGH, HAL, HAT1, HAUS1, HAUS3, HAUS5, HBQ1, HDAC7, HDAC9, HDDC3, HEBP1, HECTD2, HELLS, HELQ, HHATL, HIBADH, HIGD1A, HINT3, HLA-DOA, HLCS, HMBS, HMGN3, HMMR, HNRNPA0, HOOK1, HOXB7, HOXC9, HPGD, HR, HRH2, HRH4, HS3ST3B1, HS6ST1, HSD11B1L, HSD17B6, HTATSF1, HYKK, IAH1, ICOS, ID3, IFITM5, IFNLR1, IFRD2, IFT122, IFT43, IFT57, IFT80, IFT88, IGFBP6, IGFLR1, IGLON5, IGSF10, IGSF11, IKZF4, IL12RB2, IL17RC, IL17RD, IL17RE, IL21R, IL22RA1, IL27RA, IL2RA, IL33R, IL5RA, IL6, IL6ST, IL7, IL7R, IL9R, ILF2, ILKAP, IMMP1L, IMP3, INCA1, INCENP, ING5, INKA2, INPP1, INPP4B, INSR, INSRR, INSYN1, INTS2, INTS6L, IQCB1, IQCN, IQGAP2, IRAK2, IRF4, IRF6, ISCA1, ISLR, ITGA2, ITGA3, ITGB1BP2, ITK, ITM2A, ITM2C, JADE1, JAKMIP1, JAKMIP2, JAM2, JAZF1, JCAD, JPH1, KANK3, KCNA2, KCNH2, KCNJ11, KCNMA1, KCNMB4, KCNN2, KCNQ4, KCP, KCTD15, KCTD9, KDM2B, KEL, KHK, KIAA0586, KIAA1328, KIAA1549, KIAA1671, KIF15, KIF18B, KIF1A, KIF7, KIFC2, KIRREL1, KLF9, KLHDC1, KLHL13, KLHL17, KLHL22, KLHL40, KLHL42, KLHL8, KLRB1, KNSTRN, KRABD3, KRT10, KRT19, KRT25, KRT80, L1CAM, LAMA3, LANCL1, LANCL2, LARGE2, LAS1L, LAT, LAX1, LBH, LCA5, LCK, LDHD, LDLR, LDLRAP1, LDOC1, LEF1, LGALS1, LGMN, LIG1, LIN7B, LIN9, LLGL2, LMTK1, LPAR5, LPCAT4, LPL, LRFN4, LRGUK, LRP12, LRP6, LRRC1, LRRC23, LRRC28, LRRC3, LRRC4, LRRC42, LRRC71, LRRN2, LRRN4, LSS, LTBP3, LURAP1, LY6G5C, LYRM7, LYSMD2, LZTS2, LZTS3, MAB21L1, MADD, MAGED1, MAGED2, MAGEH1, MAGIX, MALT1, MAMDC2, MAN1C1, MAN2A2, MAOA, MAP2K6, MAP3K1, MAP4K3, MAP4K4, MAP4K5, MAP6D1, MAP7, MAPKBP1, MAPRE3, MAPT, MARVELD2, MB, MBD4, MBIP, MBLAC2, MBOAT2, MCM3, MCM4, MCM5, MCM6, MED15, MED24, MED28, MEF2B, MEF2C, MEIOC, METTL21C, METTL27, MFGE8, MFHAS1, MFSD2A, MGAT5, MGST2, MICAL2, MIGA1, MIMS2, MINDY4, MIS18A, MIS18BP1, MISO1, MKRN1, MKS1, MLLT11, MLLT6, MLNR, MME, MMP1, MMP14, MMP2, MMP28, MMP7, MMP9, MNAT1, MNS1, MPND, MPP2, MPP7, MPPE1, MPZL2, MRC2, MRM1, MROH8, MRPL14, MRPL45, MRPL50, MRPS2, MRPS5, MRPS6, MRS2, MRTFB, MS4A2, MS4A7, MSANTD2, MSH2, MSH6, MSI2, MTBP, MTERF2, MTHFD1L, MTMR1, MTMR2, MTX2, MXD3, MYEF2, MYH14, MYL11, MYL4, MYO10, MYO16, MYO1C, MYO6, NAA16, NAA40, NAA80, NAB2, NAE1, NAGA, NALF2, NANP, NAP1L3, NAPB, NAPEPLD, NAV2, NCALD, NCAM1, NCAPD3, NCAPH, NCKAP5L, NCMAP, NCOA4, NCR1, NDC80, NDRG2, NDST1, NDST3, NDUFS3, NEB, NECTIN1, NEDD4, NEIL3, NEK3, NFASC, NFATC2, NFATC2IP, NFATC3, NFIA, NFIX, NGEF, NHEJ1, NHERF2, NIPSNAP1, NIPSNAP2, NKG7, NLRC3, NLRP14, NMB, NME4, NMNAT3, NOG, NOP14, NOP53, NOP56, NOP9, NOTCH3, NOX1, NPAS2, NPAT, NPDC1, NPHP1, NPHP4, NPL, NPM3, NPR1, NPR2, NR1D1, NR1D2, NR3C2, NRG2, NRP1, NRXN2, NSMF, NT5C, NT5E, NTHL1, NTSR1, NUCKS1, NUDT12, NUDT13, NUDT15, NUDT19, NUGGC, NUP107, NUP210, NUP37, NXPH3, NYNRIN, OCIAD2, OCLN, ODAD1, ODF2, OLA1, OPHN1, ORC1, ORC3, ORC5, OSBPL6, OSGEP, OTULINL, P2RY10, PABPC1, PACSIN1, PACSIN3, PAFAH1B3, PAK1IP1, PALLD, PALM3, PAM16, PAPLN, PAQR7, PAQR9, PARD3, PARD6B, PARP1, PASK, PATJ, PAWR, PAX5, PAXX, PBX4, PBXIP1, PC, PCBD1, PCDH18, PCDHAC2, PCDHGA4, PCDHGA7, PCGF6, PCNT, PCOLCE2, PCSK1N, PCSK5, PCYOX1L, PDCD4, PDCD5, PDE2A, PDE4D, PDE6C, PDE7A, PDGFB, PDIK1L, PDK1, PDLIM1, PDSS1, PDZK1, PEG3, PEPD, PER2, PEX11A, PEX26, PFN2, PGAP2, PGAP4, PGBD2, PGM5, PHC1, PHETA2, PHF13, PHF20, PHKA1, PHLPP2, PHOSPHO1, PHOSPHO2, PHTF2, PIANP, PIAS2, PICK1, PIF1, PIGU, PIK3C2B, PIK3C2G, PIK3R6, PIM2, PITHD1, PIWIL4, PKD1, PKLR, PKP2, PKP4, PLA2G6, PLB1, PLCE1, PLCG1, PLCL1, PLD2, PLEKHA1, PLEKHA3, PLEKHA5, PLEKHA6, PLEKHA7, PLEKHG5, PLEKHN1, PLK4, PLXNB1, PLXND1, PMEL, PMEPA1, PMS1, PMS2, PNMA6A, PNMA8A, PNPLA3, POC1A, POGLUT1, POGLUT2, POGLUT3, POLA1, POLE, POLR1F, POMGNT1, POMK, PON2, PON3, POP5, PORCN, POU6F1, PPARG, PPFIA3, PPFIA4, PPIL6, PPM1K, PPP1R13B, PPP1R26, PPP2R3B, PRDX2, PRDX4, PRF1, PRKCI, PRKCQ, PRKCZ, PRKRA, PRMT1, PROP1, PROX1, PRPF40B, PRPF8, PRR11, PRR12, PRRT1, PRRT2, PRXL2B, PSAT1, PSD2, PSMC3IP, PSPH, PTCH1, PTCH2, PTH1R, PTK7, PTPA, PTPDC1, PTPN7, PTPRB, PTPRCAP, PTPRF, PTPRM, PTPRN, PTPRR, PTPRS, PTPRT, PTPRU, PTRHD1, PURG, PVRIG, PXMP2, PXMP4, PYGO1, PYROXD2, PYY, QSER1, QTRT1, R3HDM4, RAB36, RAB40B, RABEP2, RAC3, RAD17, RAD51, RAG2, RALGPS2, RANGAP1, RAPH1, RARRES1, RARS2, RASAL1, RASD1, RASEF, RASGRP3, RASSF7, RASSF8, RASSF9, RBBP7, RBFOX2, RBL1, RBM38, RBP1, RCAN3, RCCD1, RCN3, RDH14, RDX, RECQL4, RETREG1, REXO5, RFC3, RGCC, RGS11, RGS16, RGS17, RHEX, RHNO1, RHOD, RHOH, RHPN2, RIBC2, RIC3, RILPL1, RIMKLB, RIOK3, RLIG1, RMDN3, RMND5A, RMP64, RNASEH2B, RNF10, RNF11, RNF122, RNF123, RNF125, RNF17, RNF215, RNFT2, RORA, RORC, RPA1, RPA2, RPH3A, RPH3AL, RPL22L1, RPL3, RPL32, RPL9, RPLP0, RPLP2, RPP38, RPS16, RPS18, RPS2, RPS29, RPS3, RPS3A, RPUSD2, RPUSD3, RRAS2, RS1, RTL5, RTL6, RTN4RL1, RTP1, RUNDC3A, RWDD3, RYK, S100PBP, SACK1D, SAG, SAMD10, SAMD3, SAMM50, SANBR, SATB1, SAXO6, SBF2, SCAI, SCARF1, SCG5, SCLY, SCMH1, SCML4, SCN4A, SCN4B, SCN8A, SDC3, SDHAF1, SEH1L, SELENBP1, SEMA4F, SEMA5A, SEMA6A, SEMA6C, SEPHS1, SEPSECS, SEPTIN10, SEPTIN11, SEPTIN6, SEPTIN8, SERGEF, SERPINB9, SERPINE1, SERPINI2, SESN1, SESN3, SETBP1, SETD4, SETD6, SETD9, SFMBT2, SFTPB, SFXN2, SFXN3, SFXN4, SGCB, SGCE, SGF29, SGO1, SGSM2, SH2D1A, SH2D6, SH3BP5, SH3RF1, SHE, SHROOM1, SHROOM2, SIDT1, SIGLECL1, SIRT5, SIVA1, SKAP1, SLAIN1, SLAMF7, SLAMF9, SLC11A2, SLC12A2, SLC15A2, SLC16A10, SLC18A2, SLC18B1, SLC19A2, SLC22A11, SLC22A17, SLC24A5, SLC25A13, SLC25A19, SLC25A23, SLC25A30, SLC25A35, SLC25A39, SLC25A4, SLC25A41, SLC25A42, SLC29A4, SLC2A5, SLC2A8, SLC35A1, SLC35F2, SLC38A1, SLC38A11, SLC38A5, SLC39A14, SLC43A1, SLC43A3, SLC44A3, SLC46A2, SLC4A1, SLC4A7, SLC5A5, SLC5A6, SLC6A3, SLC6A9, SLC7A1, SLC7A6, SLC9A7, SLC9A9, SLF1, SLX4, SMAD6, SMAD7, SMARCB1, SMC4, SMYD3, SMYD4, SMYD5, SNCB, SNN, SNRPD2, SNX22, SNX29, SNX30, SNX8, SNX9, SOCS2, SORBS1, SORBS3, SOX30, SOX6, SOX8, SPACA9, SPAG1, SPAG5, SPARC, SPATA24, SPATA6L, SPATA7, SPDL1, SPECC1, SPHK1, SPINDOC, SPINK4, SPMAP2, SPMAP2L, SPON1, SPOUT1, SPP1, SPRY2, SPSB1, SPTA1, SPTB, SPTBN1, SPTBN4, SQLE, SRFBP1, SSBP4, SSX2IP, ST14, ST6GAL1, STAC, STAMBPL1, STARD4, STAT4, STC1, STIL, STIM1, STIM2, STK39, STKLD1, STMN1, STMN3, STOX1, STRA6, STS, SUGCT, SULT1C4, SUN2, SURF6, SUSD2, SUV39H1, SV2A, SV2C, SYNE2, SYNGR1, SYNPO, SYP, SYTL2, TAC1, TACR1, TANC1, TARBP1, TARBP2, TARS3, TAS1R3, TBC1D10B, TBC1D17, TBC1D4, TBX18, TCAF1, TCEA3, TCF19, TCF3, TCF7, TDP1, TDRKH, TEDC1, TEF, TEKT2, TENT5C, TESPA1, TEX10, TEX2, TEX30, TEX9, TFCP2, TFRC, TGFB3, TGFBR3, TGM2, THEMIS, THNSL1, THOC3, THRA, THRB, THSD7B, TIAM1, TICRR, TIE1, TIMM13, TLE1, TLN2, TLR3, TLX3, TMCC2, TMEM109, TMEM120B, TMEM150C, TMEM156, TMEM161A, TMEM161B, TMEM171, TMEM177, TMEM201, TMEM204, TMEM220, TMEM273, TMEM278, TMEM38A, TMEM53, TMEM59L, TMEM62, TMEM64, TMEM65, TMEM71, TMEM9, TMLHE, TMTC2, TMTC3, TNC, TNF, TNFRSF4, TNFSF11, TNFSF8, TNIK, TNK2, TOMM34, TPM2, TPP2, TPPP, TPPP3, TRABD2A, TRAF3IP3, TRAF4, TRAF5, TRAT1, TRERF1, TRIB2, TRIM10, TRIM13, TRIM3, TRIM37, TRIM46, TRIM47, TRIM58, TRIM63, TRIM65, TRIM66, TRMT11, TRMT44, TRNP1, TROAP, TRPC1, TRUB1, TSEN54, TSHZ1, TSNARE1, TSPAN13, TSPAN3, TSPAN33, TSPYL2, TSPYL4, TTC19, TTC21B, TTC34, TTC38, TTK, TTL, TTLL12, TUBA4A, TUBE1, TULP3, TXK, TXNL1, TXNRD2, TXNRD3, TYMS, UBA2, UBA52, UBASH3A, UBE2E2, UBE2E3, UBE2O, UBE3D, UBXN6, UCMA, UHRF1, URGCP, URI1, USP1, USP13, USP20, USP51, VAMP1, VANGL2, VDR, VEGFC, VIPR1, VMAC, VWA1, VWA5B2, WARS2, WBP2NL, WDCP, WDHD1, WDR35, WDR6, WDR62, WDR64, WDR72, WDR75, WFDC1, WFS1, WIPF3, WRN, WRNIP1, WSCD2, WWC3, XRCC2, XYLT2, YAP1, YBX1, YPEL1, ZAP70, ZBED5, ZBTB12, ZBTB46, ZBTB47, ZC2HC1C, ZC3H7B, ZC3H8, ZC3HC1, ZCCHC14, ZDHHC14, ZDHHC8, ZFHX2, ZFP2, ZFP3, ZFP69, ZFTA, ZFYVE28, ZFYVE9, ZG16, ZHX3, ZMAT1, ZMYM1, ZMYM3, ZMYND19, ZNF133, ZNF157, ZNF182, ZNF185, ZNF214, ZNF219, ZNF229, ZNF277, ZNF285, ZNF287, ZNF300, ZNF32, ZNF329, ZNF331, ZNF345, ZNF354B, ZNF354C, ZNF362, ZNF365, ZNF367, ZNF383, ZNF385C, ZNF395, ZNF408, ZNF420, ZNF425, ZNF432, ZNF449, ZNF45, ZNF461, ZNF512B, ZNF521, ZNF527, ZNF554, ZNF555, ZNF569, ZNF570, ZNF576, ZNF583, ZNF608, ZNF620, ZNF630, ZNF639, ZNF652, ZNF667, ZNF71, ZNF711, ZNF713, ZNF774, ZNF827, ZNF831, ZNRF1, ZNRF3, ZP1, ZRANB3, ZSCAN10, ZSCAN2, ZSCAN26, ZSCAN30, ZSWIM7, ZSWIM9, ZW10

Column: mmc3.xlsx-TableS2-Unnamed_7
Caption: different sets of DEGs identified over time in females and males (Tables S1 and **S2**)  Table S2. Male ferrets: Differentially expression genes, related to Figure 2
Genes (2166): ABCA8, ABCD1, ABCG1, ABCG4, ABHD17C, ABHD2, ABHD3, ABLIM2, ABR, ABTB1, ACAA2, ACADSB, ACER2, ACER3, ACKR5, ACOD1, ACOX2, ACOXL, ACP3, ACSL3, ACSL4, ACSL5, ACSS1, ACSS2, ACSS3, ACTB, ACTC1, ACTG1, ACTR3, ACVR1B, ACVRL1, ADA, ADA2, ADAMTS12, ADAMTS13, ADAP1, ADAP2, ADAR, ADCY6, ADGRE1, ADGRE3, ADGRG6, ADIPOR1, ADORA2A, ADORA3, ADRA1B, AEN, AFF1, AFTPH, AGBL3, AGPAT2, AGPAT4, AGTRAP, AIF1, AK7, AKAP12, AKAP6, AKIRIN1, AKIRIN2, ALAS1, ALDH1A1, ALDH1A3, ALDH1L2, ALDH3A2, ALDH3B1, ALKBH4, ALOX5AP, ALPK1, ALS2CL, AMDHD1, AMELX, AMHR2, AMPD1, AMPD3, ANAPC15, ANGPT1, ANGPTL4, ANGPTL6, ANKFY1, ANKLE1, ANKRD22, ANKRD33B, ANKRD50, ANKS1A, ANLN, ANO10, ANO6, ANPEP, ANXA1, ANXA11, ANXA3, ANXA4, ANXA5, ANXA7, AOAH, AP1M1, APAF1, APBA1, APBB1IP, APLNR, APLP2, APOA2, APOBR, APOF, AQP9, ARCN1, ARF3, ARF4, ARFGAP3, ARFRP1, ARG2, ARHGAP11A, ARHGAP15, ARHGAP18, ARHGAP20, ARHGAP21, ARHGAP23, ARHGAP26, ARHGAP27, ARHGAP29, ARHGAP30, ARHGAP39, ARHGEF10L, ARHGEF12, ARHGEF2, ARID3A, ARID5A, ARL11, ARL14, ARL5B, ARL8A, ARL8B, ARPC3, ARPC4, ARPC5, ARRB1, ARRDC2, ARRDC3, ARRDC4, ARSB, ARSL, ART4, ASAH1, ASB11, ASCL2, ASF1B, ASGR2, ASIC1, ASPG, ASPH, ASPM, ASRGL1, ATAD1, ATAD2B, ATF3, ATF6, ATG2A, ATG9B, ATOSB, ATP13A2, ATP1A1, ATP1B3, ATP2C1, ATP2C2, ATP6AP1, ATP6AP2, ATP6V0A1, ATP6V0B, ATP6V0C, ATP6V0D1, ATP6V1A, ATP6V1B2, ATP6V1C1, ATP6V1F, ATP6V1G1, ATP6V1H, ATP7A, ATP7B, ATP8B4, ATP9A, ATXN1, AUH, AURKB, AURKC, AVIL, AVL9, AXDND1, AXL, B2M, B3GALT2, B3GLCT, B3GNT2, B3GNT4, B4GALT6, BACH1, BAG3, BAHCC1, BAIAP2L1, BAK1, BARD1, BATF, BATF2, BATF3, BAZ1A, BAZ2A, BCAM, BCAP31, BCL10, BCL2A1, BCL2L14, BCL2L15, BCL2L2, BCL3, BCL6, BDH1, BEND7, BGN, BIN3, BIRC3, BLOC1S6, BLTP3B, BLVRA, BMAL2, BMPR2, BNIP2, BPI, BRI3, BST1, BTBD19, C11orf52, C19orf25, C19orf38, C1QB, C1QC, C1QTNF12, C1RL, C1S, C1orf21, C21orf91, C3orf38, C3orf49, C5AR1, C5AR2, C7, C9orf72, CA2, CAB39, CAB39L, CABCOCO1, CABP2, CACFD1, CACNA1A, CACNA1D, CACNA1H, CACNA2D4, CACNG6, CACUL1, CADM1, CALCOCO2, CALD1, CALR, CALY, CAMSAP2, CAPG, CAPN5, CAPN6, CAPNS1, CAPZA1, CARD10, CARD19, CARD9, CARS1, CASK, CASP10, CASP7, CASP8, CASR, CATIP, CATSPER2, CAV1, CAV2, CAVIN2, CBARP, CBLC, CC2D2A, CCDC120, CCDC127, CCDC134, CCDC158, CCDC24, CCDC40, CCDC57, CCDC80, CCDC88A, CCDC9B, CCL2, CCL8, CCN2, CCNA2, CCNB2, CCNB3, CCND3, CCNE2, CCNF, CCNJ, CCNJL, CCPG1, CCR1, CCR2, CCR5, CD109, CD14, CD151, CD163, CD177, CD180, CD207, CD244, CD274, CD300E, CD300LB, CD36, CD5L, CD63, CD68, CD81, CD82, CD86, CD9, CD93, CDA, CDC20, CDC42BPA, CDC42BPB, CDC42EP2, CDC42EP4, CDC6, CDCA2, CDCA3, CDCA8, CDH2, CDH23, CDH5, CDHR5, CDK1, CDKAL1, CDKN1A, CDKN2A, CDKN2AIP, CDKN2B, CDS1, CEACAM18, CEBPA, CEBPB, CELF2, CENPE, CENPF, CENPH, CENPL, CENPW, CEP170, CEP55, CERCAM, CERT1, CES2, CFAP251, CFAP276, CFAP45, CFAP99, CFHR5, CFL1, CFLAR, CFP, CGAS, CGNL1, CHD1, CHD5, CHFR, CHI3L1, CHMP2A, CHMP5, CHPT1, CHRM3, CHRNB1, CHST11, CHST12, CHST13, CHURC1, CIB1, CIB2, CIMAP1D, CITED1, CKB, CLEC12B, CLEC1B, CLEC2A, CLEC2B, CLEC4D, CLEC4E, CLEC5A, CLEC7A, CLEC9A, CLIC1, CLIP1, CLMP, CLN8, CLSPN, CLTA, CLU, CLVS2, CMPK2, CMTM6, CMTM7, CMTR1, CMYA5, CNDP2, CNIH2, CNOT8, CNP, CNPY3, CNTLN, COL15A1, COL21A1, COL27A1, COL4A2, COLQ, COMP, COMT, COP1, COPZ2, CORO2A, CORO6, COTL1, CP, CPA3, CPAMD8, CPEB4, CPM, CPNE2, CPQ, CPT1A, CPVL, CRACR2B, CREB3L1, CREBRF, CREM, CRISP3, CRTAC1, CRYBG1, CSF1, CSF1R, CSF2RB, CSF3R, CSGALNACT2, CSPG5, CSRNP1, CST3, CST7, CSTA, CSTB, CTDNEP1, CTIF, CTRL, CTSB, CTSG, CTSS, CTSZ, CTTNBP2NL, CXCL10, CXCL11, CXCL9, CYB5R1, CYB5R4, CYBA, CYFIP1, CYLD, CYP11A1, CYP17A1, CYP4F22, CYP4F8, CYREN, CYRIA, CYSLTR1, CYTH4, CYTIP, DAGLA, DAPP1, DBNDD2, DBNL, DCBLD1, DCBLD2, DCK, DCP2, DCST2, DCUN1D3, DCUN1D4, DDA1, DDAH2, DDIAS, DDR2, DDX60, DEDD2, DEF8, DEGS1, DENND2B, DENND2C, DENND5A, DENND6A, DEPDC1, DEPDC1B, DEPP1, DESI1, DGAT1, DGAT2, DGKH, DGKI, DGLUCY, DHDH, DHX34, DHX58, DIAPH3, DIMT1, DKK3, DLGAP5, DMRTC2, DMXL2, DNAH17, DNAI4, DNAJB9, DNAJC3, DNAJC6, DNASE1L3, DNM1, DNMT3B, DOCK1, DOCK5, DOCK7, DOCK8, DOK2, DPEP1, DPYD, DPYS, DRAM1, DRD2, DRP2, DSC1, DSCC1, DTL, DTNBP1, DTX2, DTX3L, DUS2, DUSP1, DUSP10, DUSP18, DUSP4, DUSP5, DYNC1I1, DYNLT1, E2F1, E2F3, E2F7, E2F8, EAF1, EBI3, EBPL, ECM1, ECT2, EDEM2, EDEM3, EEF1A2, EEF1AKMT3, EEIG2, EFCAB3, EFHD2, EFNA4, EFNA5, EFNB2, EGF, EGLN3, EHBP1L1, EHD1, EIF2AK2, EIF4E3, EIF4EBP1, EIF4G3, EIF6, ELANE, ELL, ELL2, ELMO2, ELOVL1, EMC6, EME1, EMILIN2, ENG, ENO1, ENPP3, ENPP6, ENTPD4, EPB41L2, EPB41L3, EPDR1, EPHA1, EPHA2, EPOR, EPS8, EPSTI1, ERAP1, ERAP2, ERBB4, ERCC6L, ERG, ERGIC1, ERGIC3, ERN2, ESAM, ESPL1, ESRRA, ETNK1, ETNK2, ETS2, ETV5, ETV6, ETV7, EVI2B, EXO1, EXOC3L4, EXOC5, EXT1, EYA2, F13A1, F2, F2RL3, F5, F9, FABP3, FADS1, FAH, FAM110B, FAM111B, FAM13A, FAM13C, FAM171A1, FAM184A, FAM20C, FAM32A, FAM3B, FAM3C, FAM78B, FANCE, FANCM, FAP, FAS, FAT1, FBH1, FBLN1, FBLN2, FBN1, FBXL5, FBXO17, FBXO27, FBXO28, FBXO40, FBXO6, FCER1G, FCHO2, FCHSD2, FCRL2, FCSK, FEM1C, FGF1, FGF10, FGF17, FGFRL1, FGGY, FGR, FHAD1, FHL3, FHOD3, FILIP1, FILIP1L, FKBP5, FLNA, FLOT1, FLT1, FLVCR2, FMN1, FMNL2, FN1, FNDC3B, FNIP1, FNIP2, FOLR2, FOSL2, FOXM1, FOXP2, FRMD4A, FRMD4B, FSAF1, FSTL3, FUCA2, FURIN, FXYD4, FYB1, FZD4, G0S2, GAB2, GABARAP, GABARAPL1, GABBR2, GADD45A, GADD45B, GALNT3, GALR1, GAPDH, GAS2L1, GATA2, GBE1, GBP1, GCA, GCHFR, GCLM, GCNT1, GCNT2, GCNT7, GDA, GDE1, GDI1, GFI1B, GGH, GGT5, GINS1, GIPC3, GJA5, GK5, GLIPR2, GLMP, GLRX, GLT8D2, GLTP, GM2A, GMFG, GMIP, GNA13, GNA14, GNA15, GNAI2, GNAQ, GNAZ, GNB2, GNB4, GNG11, GNPAT, GNPDA1, GNPTAB, GNS, GOLGA7B, GP1BB, GP9, GPAT3, GPAT4, GPBP1L1, GPM6B, GPNMB, GPR107, GPR137C, GPR141, GPR31, GPR33, GPR39, GPR68, GPR82, GPRC5B, GPRIN2, GRAMD1A, GRAP2, GRID2IP, GRINA, GRK2, GRN, GSKIP, GSN, GSR, GSS, GSTM3, GTF2B, GTSE1, GUCD1, GUCY1A1, GUCY1B1, GXYLT2, GZMA, H2BC26, HACD1, HACD4, HAPLN1, HAPLN4, HAPSTR1, HAUS8, HBEGF, HCAR1, HCFC1, HCK, HDAC4, HDAC5, HDC, HELZ2, HEPHL1, HERC5, HERC6, HES4, HEXB, HFE, HGF, HIP1, HIPK3, HIVEP3, HK1, HK3, HLF, HLX, HM13, HMGB2, HMOX1, HNRNPH2, HORMAD1, HPCAL1, HPGD, HPN, HPS3, HPSE, HS1BP3, HS3ST1, HS3ST6, HSD17B1, HSD17B11, HSD17B12, HSD17B14, HSD17B7, HSD3B7, HSF4, HSH2D, HSPB1, HSPH1, HTATIP2, HTR2A, HYDIN, ICAM1, ICMT, ID2, IDO1, IDO2, IER2, IER3, IER5L, IFI44, IFI44L, IFIH1, IFIT2, IFIT3, IFIT5, IFNGR2, IFT20, IGF1, IGFBP4, IGSF3, IGSF6, IGSF8, IL10, IL10RA, IL10RB, IL12RB1, IL13RA1, IL15, IL17RA, IL17RB, IL18, IL18R1, IL18RAP, IL1A, IL1R1, IL1R2, IL1RAP, IL1RN, IL27, IL36G, IL4I1, ILDR2, ING2, INO80E, INPP5J, INPPL1, INSL6, IQCE, IQCK, IQGAP3, IQSEC1, IRAG1, IRAK3, IRF1, IRF2, IRF7, IRF9, ISG15, ISG20, IST1, ITGA10, ITGA2B, ITGA6, ITGA9, ITGAM, ITGB1, ITGB2, ITGB5, ITGB7, ITIH2, ITM2B, ITPRID2, ITPRIP, ITPRIPL2, ITSN1, JAK2, JAM3, JDP2, JOSD2, JUN, JUNB, KBTBD11, KBTBD12, KCNAB1, KCNC4, KCND1, KCNE3, KCNG4, KCNJ15, KCNJ2, KCNJ5, KCNMB1, KCNQ1, KCTD13, KCTD21, KDM6B, KDR, KEAP1, KIAA0513, KIF11, KIF13A, KIF14, KIF17, KIF18B, KIF1B, KIF21A, KIF22, KIF24, KIF26A, KIF2C, KIF5C, KLF15, KLF4, KLF5, KLF6, KLHL2, KLHL25, KNCN, KNTC1, KPNA4, KREMEN1, KYAT3, L3MBTL4, LACTB, LAG3, LAMA5, LAMP1, LAMP2, LAMTOR1, LAMTOR2, LAMTOR4, LAP3, LAPTM4A, LARGE1, LARP4B, LASP1, LATS2, LCN2, LCP1, LCP2, LDLRAD3, LEPR, LEPROT, LGALS3BP, LGALS8, LGALSL, LHFPL2, LIF, LIMCH1, LIMK1, LIMK2, LIN7A, LITAF, LKAAEAR1, LMAN2, LMNB1, LMNTD2, LMO2, LMTK2, LONRF3, LPAR1, LPAR2, LPCAT2, LPGAT1, LPIN2, LPP, LRG1, LRMDA, LRP1, LRP10, LRP2, LRP8, LRPAP1, LRRC25, LRRC27, LRRC32, LRRC43, LRRC49, LRRC63, LRRC75B, LRRC8B, LRRC8D, LRRK2, LSM10, LSM6, LST1, LTBP4, LTBR, LTC4S, LTF, LY86, LY96, LYN, LYPD4, LYRM1, LYZ, M1AP, M6PR, MAB21L3, MACIR, MAD2L2, MAEA, MAFB, MAFF, MAFK, MAL, MAP1A, MAP2, MAP2K3, MAP3K11, MAP3K6, MAP3K8, MAPK11, MAPK13, MAPK14, MAPK3, MAPK6, MAPKAPK3, MARCKSL1, MARF1, MAST2, MAST3, MASTL, MATK, MATN2, MBD5, MBD6, MBOAT7, MCAM, MCFD2, MCL1, MCM10, MCM2, MCM4, MCTP2, ME1, MED16, MEDAG, MEF2A, MEFV, MEGF10, MEIS1, MERTK, MET, METRNL, METTL9, MFAP3L, MFSD11, MFSD12, MFSD2B, MGAM, MGAT2, MGAT3, MGAT5B, MGP, MGST1, MICAL1, MICALL2, MICU1, MID2, MIDN, MILR1, MINDY2, MISP, MISP3, MITF, MKNK1, MLC1, MME, MMP1, MMP12, MMP13, MMP19, MMP25, MMP27, MMP8, MMRN1, MMUT, MOB3B, MOB3C, MOGAT1, MORC3, MORN1, MOSPD2, MOV10, MPDZ, MPEG1, MPIG6B, MPL, MPST, MPZL3, MRAP2, MRAS, MRC1, MRPS12, MS4A2, MSL1, MSN, MSR1, MSRA, MTA3, MTF1, MTFR1, MTHFD2L, MTMR10, MTMR14, MTMR3, MUL1, MVP, MX1, MX2, MXD1, MXI1, MYADM, MYCT1, MYD88, MYH10, MYH11, MYL6B, MYL9, MYLK, MYLK4, MYO1D, MYO1F, MYO9B, MYOF, NACC2, NAGK, NAGLU, NAIF1, NAMPT, NAP1L5, NAPA, NAV1, NBN, NBR1, NCAPG2, NCAPH, NCBP2L, NCF1, NCF4, NCK2, NCKIPSD, NCLN, NCSTN, NDE1, NDEL1, NDFIP1, NDRG1, NECAB3, NEDD9, NEIL3, NEK2, NELL2, NEO1, NFAM1, NFE2, NFIL3, NFKB1, NFKB2, NFKBIA, NFYA, NHERF4, NHSL2, NIBAN1, NIBAN2, NID1, NIM1K, NINJ1, NKIRAS2, NLGN3, NLRC5, NLRP12, NLRP3, NMI, NOCT, NOD1, NOD2, NOL3, NOS1AP, NOS3, NOTCH1, NOTCH2, NOTCH4, NPAS4, NPC2, NPFFR1, NPM2, NPRL3, NPTN, NR1H3, NR1I3, NR4A1, NRBP2, NRGN, NRN1, NRP2, NT5C3B, NT5DC1, NTAN1, NUB1, NUCB1, NUCB2, NUF2, NUMB, NUP205, NWD2, NXN, OAS1, OAS2, OAS3, OASL, OAZ2, OCRL, ODC1, OGFOD3, OLFM1, OLR1, OMD, OPN3, OPTN, OR2G6, OR51E2, ORAI2, ORAI3, ORMDL3, OS9, OSBP2, OSBPL11, OSBPL2, OSBPL9, OSCAR, OSCP1, OSGIN1, OSGIN2, OSM, OSTM1, OTOF, OTOP3, OVGP1, OXCT1, P2RX1, P2RX4, P2RY1, P2RY11, P2RY12, P2RY13, P2RY14, P2RY2, P2RY6, PADI2, PAG1, PAK1, PALM, PANX1, PAPSS2, PAQR8, PARM1, PARP11, PARP12, PARP14, PARP15, PARP3, PARP8, PARP9, PARPBP, PAX8, PBX1, PCDH15, PCDH9, PCGF5, PCLO, PCNX1, PCYT1A, PCYT1B, PDCD1, PDCD1LG2, PDCD6IP, PDE3A, PDE4A, PDE4B, PDE5A, PDE8A, PDE9A, PDGFD, PDGFRB, PDIA3, PDK2, PDK3, PDK4, PDLIM4, PDZD2, PDZD8, PDZK1IP1, PECAM1, PELI2, PEMT, PEX11B, PFKFB3, PFKFB4, PFKP, PGCKA1, PGD, PGK1, PGLYRP1, PGLYRP2, PGM1, PGPEP1, PGS1, PHACTR1, PHF11, PHLDB2, PHTF1, PIAS1, PICALM, PIDD1, PIEZO2, PIGA, PIK3AP1, PIK3R5, PIM1, PKIA, PKM, PLA2G15, PLA2G2D, PLA2G4A, PLA2G5, PLAGL2, PLAU, PLAUR, PLCB1, PLCB4, PLCD3, PLCXD2, PLD1, PLD3, PLEK, PLEKHA4, PLEKHB2, PLEKHG2, PLEKHG3, PLEKHG6, PLEKHM1, PLEKHO1, PLIN2, PLIN3, PLK1, PLK2, PLOD1, PLOD3, PLPPR2, PLPPR5, PLSCR1, PLSCR4, PLSCR5, PLXNA4, PLXNB3, PM20D1, PM20D2, PMCH, PMFBP1, PML, PMP22, PNKD, PNP, PODXL2, POLQ, POPDC2, POU2F3, PPA1, PPARGC1B, PPBP, PPIC, PPIF, PPM1E, PPM1H, PPM1N, PPP1R12C, PPP1R14A, PPP1R3B, PPP1R3D, PPP2R5C, PPP4R1, PRADC1, PRAG1, PRC1, PRDM1, PRDX5, PRELID1, PREX1, PRKAA1, PRKAB1, PRKAG2, PRKAR1B, PRKAR2B, PRKCD, PRKG1, PROK2, PROS1, PROSER2, PRPH2, PRR11, PRR13, PRR5, PRRX2, PRSS36, PRSS53, PRSS57, PRTFDC1, PRUNE2, PRXL2A, PRXL2C, PSAP, PSEN2, PSMA5, PSMA6, PSMB10, PSMB2, PSMB8, PSMB9, PSME1, PSME2, PSME3IP1, PSTPIP1, PSTPIP2, PTAFR, PTCHD4, PTGER1, PTGER2, PTGER4, PTGIR, PTGR1, PTGS1, PTK2, PTK2B, PTPN1, PTPN12, PTPRJ, PTPRN2, PTPRO, PTTG1IP, PWWP2B, PXN, PXYLP1, PYCARD, PYGM, QKI, QPCT, QSOX1, RAB11B, RAB11FIP1, RAB1A, RAB1B, RAB20, RAB22A, RAB24, RAB29, RAB31, RAB32, RAB39A, RAB3D, RAB7A, RAB7B, RAB8A, RAB8B, RAB9A, RABAC1, RAC1, RACGAP1, RAD54L, RALB, RALBP1, RAMP1, RAP1GAP2, RAP2C, RARA, RARG, RARRES2, RASGEF1A, RASGEF1C, RASGRP4, RASL11A, RASSF4, RASSF5, RB1, RB1CC1, RBBP6, RBBP8, RBCK1, RBKS, RBM43, RBM47, RBP7, RBPMS, RBPMS2, RC3H2, RDH16, REEP2, REEP5, RELA, RELT, REM1, REPS2, RERE, RET, RETN, RFT1, RGL1, RGR, RGS1, RGS18, RGS19, RGS22, RGS3, RGS6, RGS7BP, RHAG, RHBDD2, RHBDF2, RHBDL2, RHOC, RHOG, RIGI, RILPL2, RIMOC1, RIN2, RINL, RIPK1, RIPK2, RIPOR3, RND3, RNF139, RNF144B, RNF146, RNF169, RNF20, RNF212, RNF213, RNF217, RNF24, RNH1, ROGDI, RORB, RP2, RPS6KA2, RPS6KC1, RRAGC, RRAS, RRBP1, RRM2, RSAD2, RTN2, RTP4, RUFY4, RUNDC1, RUNX2, RXFP1, RXRA, RYR1, S100A12, S100A16, S100A2, S100A4, S100A6, S100A8, S100P, SACK1H, SAMD8, SAMD9L, SAMHD1, SAR1B, SARM1, SAT1, SBNO2, SCARA3, SCARB1, SCARB2, SCLT1, SCN1B, SCN2A, SCN9A, SCNN1A, SCP2, SCPEP1, SCTR, SCUBE1, SCUBE2, SCYL2, SDC2, SDF4, SDK1, SDR9C7, SEC14L1, SEC14L5, SEC23B, SEC24D, SEL1L3, SELL, SELP, SEMA3C, SEMA4A, SEMA4B, SEMA6B, SEMA7A, SENP7, SERINC2, SERINC3, SERPINB1, SERPINB10, SERPIND1, SERPINE2, SERPING1, SERPINH1, SERPINI1, SESTD1, SEZ6L2, SFRP4, SFXN5, SGMS1, SGMS2, SGO2, SH2B2, SH2D3A, SH3BGRL, SH3BGRL2, SH3BGRL3, SH3BP2, SH3GLB1, SH3TC1, SHCBP1, SHFL, SHOC2, SHOX2, SHROOM3, SHTN1, SIAE, SIDT2, SIGLEC1, SIPA1L1, SIX5, SKA1, SKAP2, SLA, SLAIN2, SLAMF8, SLC10A6, SLC11A1, SLC12A9, SLC13A5, SLC15A1, SLC15A3, SLC16A13, SLC16A3, SLC16A7, SLC18A2, SLC19A3, SLC1A5, SLC22A15, SLC22A16, SLC22A23, SLC22A5, SLC22A7, SLC25A11, SLC25A20, SLC25A24, SLC25A29, SLC25A33, SLC25A37, SLC25A44, SLC25A48, SLC26A8, SLC2A1, SLC2A10, SLC2A13, SLC2A6, SLC2A9, SLC30A1, SLC31A1, SLC31A2, SLC35A5, SLC35B2, SLC35F6, SLC35H1, SLC38A12, SLC38A2, SLC39A13, SLC3A2, SLC40A1, SLC45A4, SLC46A1, SLC49A3, SLC4A9, SLC66A2, SLC67A1, SLC67A2, SLC6A11, SLC6A12, SLC6A13, SLC6A4, SLC6A6, SLC7A7, SLC7A8, SLC8A1, SLC9A1, SLC9A2, SLCO2A1, SLCO4C1, SLCO6A1, SLIT1, SLITRK2, SLITRK6, SMAD1, SMAGP, SMC2, SMCR8, SMIM3, SMOX, SMPD3, SMPDL3A, SMS, SMTN, SMTNL1, SNAP23, SNAP29, SNAP91, SNAPC5, SNCAIP, SNRNP35, SNX10, SNX16, SNX18, SNX24, SNX33, SNX7, SOAT1, SOCS1, SOCS3, SOD3, SORCS2, SORL1, SORT1, SOS1, SOWAHD, SOX15, SP100, SPAG5, SPART, SPATA6, SPATC1, SPATS2L, SPC24, SPI1, SPINT1, SPMIP3, SPRED1, SPRYD3, SRC, SRD5A1, SRGAP3, SRI, SRPK2, SRR, SRXN1, SSC4D, SSH2, ST3GAL2, ST3GAL6, ST7, ST7L, ST8SIA6, STARD13, STARD5, STAT1, STAT2, STAT3, STAT5B, STBD1, STEAP4, STING1, STK24, STK3, STK32C, STK38L, STK40, STOM, STOML1, STON2, STPG1, STRA8, STRC, STRIP2, STRN4, STX11, STX12, STX17, STX18, STYK1, SUCLG1, SUCLG2, SUCNR1, SUPT20H, SUPT4H1, SURF4, SUSD1, SUSD6, SVEP1, SVIL, SYNDIG1L, SYNJ1, SYPL1, SYT11, SYT16, SYTL3, SYTL4, TAGAP, TAGLN, TAL1, TANK, TAP1, TAPBP, TAPBPL, TASL, TAX1BP3, TBC1D1, TBC1D14, TBC1D16, TBC1D2, TBC1D23, TBC1D2B, TBC1D30, TBC1D8, TBK1, TBXAS1, TCF7L2, TCIRG1, TCN2, TDG, TDRD7, TDRD9, TECPR1, TEK, TENM3, TENT2, TENT5A, TEX28, TFE3, TFEC, TFPI, TFPT, TGFA, TGFB1, TGFB1I1, TGIF2-RAB5IF, THAP1, THAP5, THBD, THBS1, THEMIS2, THY1, TIAM2, TIFAB, TIGD2, TIMP1, TIMP2, TIMP3, TIPIN, TIRAP, TK1, TKT, TLCD4-RWDD3, TLE3, TLN1, TLNRD1, TLR1, TLR2, TLR4, TLR5, TLR8, TM4SF1, TM9SF2, TMBIM1, TMC5, TMCO4, TMED8, TMEM106A, TMEM11, TMEM127, TMEM140, TMEM150B, TMEM154, TMEM165, TMEM170B, TMEM181, TMEM183A, TMEM184B, TMEM205, TMEM229B, TMEM255A, TMEM26, TMEM268, TMEM37, TMEM40, TMEM45B, TMEM50B, TMEM54, TMEM59, TMEM79, TMEM86A, TMEM92, TMOD3, TMPRSS2, TMTC4, TMX1, TNFAIP2, TNFAIP3, TNFAIP6, TNFRSF14, TNFRSF1A, TNFRSF1B, TNFRSF8, TNFSF10, TNFSF13, TNFSF13B, TNFSF15, TNIP1, TNIP3, TNNT2, TNRC18, TNS3, TOLLIP, TOM1, TOM1L1, TOMM40L, TOP1, TOP2A, TOR3A, TOR4A, TP53INP2, TPP1, TPX2, TRADD, TRAF3, TRAF6, TRAFD1, TRANK1, TRAPPC5, TREM2, TREML1, TREX1, TRIB1, TRIM14, TRIM21, TRIM22, TRIM25, TRIM38, TRIM8, TRIM9, TRIOBP, TRIP10, TRPC6, TRPM1, TRPM2, TRPM4, TRPM5, TRPM6, TRPV4, TSC22D2, TSEN34, TSHZ3, TSLIG3C, TSPAN12, TSPAN15, TSPAN17, TSPAN2, TSPAN8, TSPAN9, TSPO, TTC12, TTC16, TTC21A, TTC27, TTC29, TTC31, TTC39A, TTC39B, TTC9C, TTLL2, TTLL8, TTYH3, TUBA8, TUBB1, TUBB6, TUFT1, TULP2, TULP4, TUT7, TXLNB, TXN2, TXNIP, TXNL4B, TXNRD1, TYK2, TYMS, TYROBP, UAP1L1, UBA7, UBAP1, UBE2A, UBE2D1, UBE2H, UBE2L6, UBE2S, UBE2T, UBR3, UBTD2, UBXN11, UBXN2B, UEVLD, UGP2, UHRF1, ULK1, UNC119, UNC5A, UNC93B1, UPP1, UROS, USF1, USHBP1, USP10, USP12, USP25, USP35, USP38, USP43, USP8, VAMP5, VAPA, VASH2, VASP, VCAM1, VCAN, VCPIP1, VEPH1, VLDLR, VMP1, VNN1, VPREB3, VPS26C, VPS36, VPS37C, VPS54, VPS9D1, VSIG1, VSIG10, VSIG2, VSIR, VSTM2A, VTA1, VWA5A, VWCE, VWF, WARS1, WBP1, WBP1L, WDFY2, WDFY3, WDR93, WIPF2, WLS, WNK4, WTAP, WWTR1, XDH, XIAP, XKR8, XPNPEP2, XPO6, YAF2, YPEL5, YWHAE, YWHAG, ZBBX, ZBTB16, ZBTB34, ZBTB7B, ZC3H12A, ZC3H12C, ZCCHC2, ZCCHC24, ZCWPW1, ZDHHC15, ZDHHC19, ZDHHC3, ZDHHC5, ZEB2, ZER1, ZFAND2A, ZFAND3, ZFHX3, ZFP36, ZHX1, ZNF174, ZNF217, ZNF274, ZNF276, ZNF333, ZNF385A, ZNF467, ZNF512, ZNF516, ZNF597, ZNF618, ZNF697, ZNF710, ZNFX1, ZSWIM4, ZSWIM6, ZWINT, ZYX
